Paper: PMC9477774
Gene lists read by software from the paper's tables and supplementary files (Rummagene). Names were converted to human gene symbols, whatever the organism studied; row order is not kept.

Column: main.nxml--Molecular_abnormality
Genes (5): FLT3, IDH1, IDH2, JAK2, NPM1
